Source: Rummagene, which extracts columns of genes from supplementary tables. Genes are given as human symbols even where the study used another organism, and not in the table's order.

Genes (7): BRAF KIT NF1 NRAS SF3B1 SPRED1 TERT
Column: ijms-23-00147.nxml--Gene
Caption: instability [9]. The overall frequency of main mutations in mucosal melanomas is as follows (**Table 1**)  Summary of most common genetic alterations in mucosal melanoma [9,13,14,15,16,17,18,19,22,23,24,25,27,28]BRAFD594GG469A, G469AK601EL505H, L597RT599IZNF767 fusionNRASKITNF1SF3B1SPRED1TERTCDK4

Paper: PMC8745551
